Paper: PMC6862690
Gene lists read by software from the paper's tables and supplementary files (Rummagene). Names were converted to human gene symbols, whatever the organism studied; row order is not kept.

Column: ijms-20-05332.nxml--Cytokine
Caption: endometrium and/or decidua in women with RPL compared with normal women are summarized in **Table 5**  Summary of the major changes observed in cytokine expression/levels in the endometrium and decidua in women with RPL compared with normal womenIL-1 (α and β)IL-1αIL-1βIL-2IL-4IL-6IL-7IL-8IL-10IL-12IL-17IL-18IL-22IL-23IL-27TGF-βTGF-β1IFN-γTNF-αLIFMIF
Genes (11): IL10, IL17A, IL18, IL2, IL22, IL27, IL4, IL6, IL7, LIF, MIF
